Paper: PMC7604961
Gene lists read by software from the paper's tables and supplementary files (Rummagene). Names were converted to human gene symbols, whatever the organism studied; row order is not kept.

Column: 40104_2020_511_MOESM2_ESM.docx-0-Antibody
Caption: Total RNA of **2**  Additional file 2: Table S2. Antibodies used
Genes (6): FDFT1, DHCR24, GAPDH, SQLE, EBP, MVK

Column: 40104_2020_511_MOESM1_ESM.doc-0-Target_genes
Caption: and the cDNA was prepared, amplified and measured using SYBR green as previously described [**1**]  Additional file 1: Table S1. Nucleotide sequences of specific primers used for real-time PCR
Genes (43): MSMO1, ZWINT, PRIM1, AURKA, CYP51A1, MVK, MASTL, PCNA, CDK4, GADD45A, APC2, CCND1, CCNA1, ANAPC1, PMVK, CENPE, MVD, IDI1, CCND3, CCNE1, ZW10, CDCA5, MCM2, ACAT2, ROCK1, CDK2, PLK1, CCNL2, LSS, SKP1, CCND2, GGPS1, TM7SF2, CDKN1A, SQLE, PFN1, FOXN3, FDFT1, FDPS, PRKCA, NSDHL, SFRP1, HMGCR
